Paper: PMC9251105
Gene lists read by software from the paper's tables and supplementary files (Rummagene). Names were converted to human gene symbols, whatever the organism studied; row order is not kept.

Column: ECAM2022-3988916.nxml--Unnamed_0
Caption: was calculated using the 2−ΔΔCt method. The primer sequences for qPCR analysis are given **Table 1**  Primer sequences for qRT-PCRForwardYWHAGMMP2MMP9BaxBcl-2Caspase-3PARPGAPDH
Genes (5): BCL2, GAPDH, MMP2, MMP9, YWHAG
